Paper: PMC7746517
Gene lists read by software from the paper's tables and supplementary files (Rummagene). Names were converted to human gene symbols, whatever the organism studied; row order is not kept.

Column: 10-1055-s-0040-1721706.nxml--Symbol
Caption: = 0.193; degree = 31, and AKT1 (betweenness centrality = 0.133; degree = 30). **Table 2**  Top twenty hub genes prioritized based on the topological parameters, that is, degree using CytoscapeTP53UBBHSP90AA1AKT1CD1KAT2BPRPF8SMAD3CDC42HNRNPDCSNK2A1DHX9RELARBX1PSMD4PSMC6PSMB2HNRNPA3SRSF4PRKDC
Genes (19): AKT1 CDC42 CSNK2A1 DHX9 HNRNPA3 HNRNPD HSP90AA1 KAT2B PRKDC PRPF8 PSMB2 PSMC6 PSMD4 RBX1 RELA SMAD3 SRSF4 TP53 UBB
